Paper: PMC8329659 (part 2 of 4)
Gene lists read by software from the paper's tables and supplementary files (Rummagene). Names were converted to human gene symbols, whatever the organism studied; row order is not kept.

Column: DataSheet_2.xlsx-Table_S2-Unnamed_27
Caption: cell-related genes were obtained from Bindea et al. (24) and Robert L (25). ( **Table S1**)  Click here for additional data file
Genes (26): A2M, BTG1, CCNG2, COL16A1, DDX60, DENND5A, ENG, FBP2, FGGY, GSTM2, HSD17B12, HSD17B2, IDH1, ISG20, ITPR2, MAPK13, MMP11, MMP15, MSH6, POLE4, PTGER4, SOD2, SQSTM1, TMX1, UGT2B4, VAV2

Column: DataSheet_2.xlsx-Table_S2-Unnamed_28
Caption: cell-related genes were obtained from Bindea et al. (24) and Robert L (25). ( **Table S1**)  Click here for additional data file
Genes (26): APC, CSF2RA, CYP1A1, FASLG, GBP2, GSTA3, HSD17B3, IGFBP3, ITIH5, LAP3, LDHA, LGALS3BP, LIF, MLH1, MMP10, NNMT, NR4A2, PAM, PLA2G12B, POLD4, S100A4, SLC2A1, SPRR3, SQSTM1, TXNIP, UGT2A2

Column: DataSheet_2.xlsx-Table_S2-Unnamed_29
Caption: cell-related genes were obtained from Bindea et al. (24) and Robert L (25). ( **Table S1**)  Click here for additional data file
Genes (26): ATP6V1B1, CHPF, CYP1A2, EGR3, GBE1, GBP4, GSTO1, GUSB, GYS1, HSD17B6, IL15, IL15RA, IL1A, IRF1, MAP2K1, MSX1, PHTF2, PMS2, PPM1A, RPS6KA1, SCAMP1, SLC19A2, SPOCK2, TMEM158, TPM1, UNG

Column: DataSheet_2.xlsx-Table_S2-Unnamed_30
Caption: cell-related genes were obtained from Bindea et al. (24) and Robert L (25). ( **Table S1**)  Click here for additional data file
Genes (26): B3GAT3, CD44, CDH2, CYP3A4, CYP3A5, EDN1, F10, GADD45B, GAPDH, GSTT2B, HSD17B7, IER3, IRF8, IRF9, KDR, MSH4, NAMPT, PLSCR1, PTPN11, RELB, SERPINH1, SH3GL2, TNFAIP3, VTN, XIAP, XRCC1

Column: DataSheet_2.xlsx-Table_S2-Unnamed_31
Caption: cell-related genes were obtained from Bindea et al. (24) and Robert L (25). ( **Table S1**)  Click here for additional data file
Genes (25): BHLHE40, CDA, CDH1, CHST12, CTSB, CYP3A7, FAS, GSTK1, HSD17B8, MAPKAP1, MMP2, MSH5, NEIL1, NRP1, NUPR1, OPRK1, PDGFC, PLA2G4B, PRDM1, PSMB9, RAB2A, TIMP1, TP53, TRAF1, UPK3B

Column: DataSheet_2.xlsx-Table_S2-Unnamed_32
Caption: cell-related genes were obtained from Bindea et al. (24) and Robert L (25). ( **Table S1**)  Click here for additional data file
Genes (26): AKT1, ANGPTL4, APOH, BTG2, COG2, COL11A1, CYP3A7-CYP3A51P, GALNT3, GAMT, HAX1, HERC6, HPGDS, HS2ST1, HSD3B1, ID1, IL18, ITGB8, MBD4, MLH3, NCOA3, NOTCH1, PLCB1, PML, PSMG1, SERPINA1, TYMP

Column: DataSheet_2.xlsx-Table_S2-Unnamed_33
Caption: cell-related genes were obtained from Bindea et al. (24) and Robert L (25). ( **Table S1**)  Click here for additional data file
Genes (25): ADH1A, BAK1, CD79B, CTSO, CYP2E1, DPYD, DUSP1, ETS1, HSD3B2, IFIH1, IGFBP6, JUN, LEFTY2, MPI, PLA2G2F, PMS1, PRG2, PRODH, PSPH, PTAFR, RAF1, RRAD, SAMD9, THBS1, VAMP3

Column: DataSheet_2.xlsx-Table_S2-Unnamed_34
Caption: cell-related genes were obtained from Bindea et al. (24) and Robert L (25). ( **Table S1**)  Click here for additional data file
Genes (25): ADH1B, ADM, AHR, AKT2, CAMK4, CD40LG, CDKN1C, CMPK2, CYP3A4, DCXR, DPYS, EBI3, ERGIC3, FAP, GNPDA1, JAG2, MAP3K8, MMP9, NAMPT, POR, PRF1, RYR1, SERPINE1, UBE2L6, XPC

Column: DataSheet_2.xlsx-Table_S2-Unnamed_35
Caption: cell-related genes were obtained from Bindea et al. (24) and Robert L (25). ( **Table S1**)  Click here for additional data file
Genes (25): ADH1C, AKR1A1, BGN, CBLB, CDKN1A, CYP1B1, DAP, DOP1A, ETS2, GPR19, IFI27, IFITM3, INHBE, LOX, LUM, NINJ1, NRAS, PLAUR, RAD23B, RPTOR, SRD5A1, TNFRSF1B, TRIM33, UPB1, WNT7A

Column: DataSheet_2.xlsx-Table_S2-Unnamed_36
Caption: cell-related genes were obtained from Bindea et al. (24) and Robert L (25). ( **Table S1**)  Click here for additional data file
Genes (25): ADAR, ADH7, AKT3, BHLHE40, CCND1, CETN2, CFL1, CRLF2, CXCL6, CYP19A1, CYP2A6, F3, FOS, GCK, IGFBP3, NDRG1, NFKB1, PDP1, PPFIA4, RAB31, RTP4, SERPINH1, SLC29A3, SRD5A2, VAMP4

Column: DataSheet_2.xlsx-Table_S2-Unnamed_37
Caption: cell-related genes were obtained from Bindea et al. (24) and Robert L (25). ( **Table S1**)  Click here for additional data file
Genes (24): ADH4, B3GAT1, BCL2L1, BTG3, C4BPB, CDK4, CHP2, CYP7A1, EDN2, FSTL1, HSPA9, INHBA, LY6E, PPFIA4, RAD23A, S100A10, SDC4, SPP1, SRD5A3, STAT2, TJP1, TNFRSF1B, UPP2, VPS4B

Column: DataSheet_2.xlsx-Table_S2-Unnamed_38
Caption: cell-related genes were obtained from Bindea et al. (24) and Robert L (25). ( **Table S1**)  Click here for additional data file
Genes (24): ADH5, CD14, CHPF2, EGR1, ETV1, F2R, FBXW7, GABARAPL1, GPRC5C, HSPA5, MAFF, NAPA, NFAT5, OSM, PLEK, POSTN, SAMD9L, SLC20A1, STAR, STAT2, TRAF2, UGT2A1, UPP1, XPA

Column: DataSheet_2.xlsx-Table_S2-Unnamed_39
Caption: cell-related genes were obtained from Bindea et al. (24) and Robert L (25). ( **Table S1**)  Click here for additional data file
Genes (24): ADH6, C5, CDK9, CLEC4A, CXCL9, DDB1, DDIT4, EGLN3, G6PD, GNAS, GNGT1, GP9, IL6, LIF, LY6E, MAPK3, PLK3, PTPN1, SATB1, STS, THY1, TNFSF10, UCK1, UGT2A3

Column: DataSheet_2.xlsx-Table_S2-Unnamed_40
Caption: cell-related genes were obtained from Bindea et al. (24) and Robert L (25). ( **Table S1**)  Click here for additional data file
Genes (24): ALDH3B1, BNIP3L, CCND2, DDB2, ID3, IFITM2, IL10RA, LGMN, MDH2, PLAUR, PTPN2, RAC1, SLC2A3, SPP1, STX7, SULT1E1, TIAM1, TNF, TNFSF15, UBE2N, UCK2, UGT2B17, XPC, ZC2HC1C

Column: DataSheet_2.xlsx-Table_S2-Unnamed_41
Caption: cell-related genes were obtained from Bindea et al. (24) and Robert L (25). ( **Table S1**)  Click here for additional data file
Genes (24): ADCY2, AK1, ALDH3B2, BMPR2, C3, CASP4, CHST6, EDAR, HELZ2, IFNGR2, IGFBP3, IL1B, KDM6B, NOG, PLA2G1B, PLA2G4A, PNP, RPA1, SEC22B, SULT2B1, TNC, TSPAN7, UCKL1, UGT2B11

Column: DataSheet_2.xlsx-Table_S2-Unnamed_42
Caption: cell-related genes were obtained from Bindea et al. (24) and Robert L (25). ( **Table S1**)  Click here for additional data file
Genes (24): ADGRE1, ALDH1A3, ARID4B, CDKN1B, CSF1, CXCL11, F2, ITGBL1, KCNMB1, MAP3K8, MAPK1, NFIL3, NFKB1, PGLS, RPA2, TFPI2, TK2, TNFRSF12A, TRIAP1, TRIM21, UGT1A1, UGT2B28, VPS45, XBP1

Column: DataSheet_2.xlsx-Table_S2-Unnamed_43
Caption: cell-related genes were obtained from Bindea et al. (24) and Robert L (25). ( **Table S1**)  Click here for additional data file
Genes (24): ALDH3A1, BAK1, CASP4, CREBBP, EMP1, FOS, IFNGR2, IL12B, IL18R1, LIF, MAPKAPK3, NID2, PGAM2, RHOB, RPA3, SLA, STX16, TENT5C, TK1, TRIM21, UGT1A10, UGT1A6, USP18, VAV3

Column: DataSheet_2.xlsx-Table_S2-Unnamed_44
Caption: cell-related genes were obtained from Bindea et al. (24) and Robert L (25). ( **Table S1**)  Click here for additional data file
Genes (24): CCND2, CDADC1, CHST1, CSF1, DDX39A, ERCC3, FGF6, ID2, ITGB5, MAOB, MYC, PARP14, PIK3R5, PTGS2, PTX3, RBPJ, RHOB, STAG3, STX4, TNF, UGT1A3, UGT1A4, UMPS, YKT6

Column: DataSheet_2.xlsx-Table_S2-Unnamed_45
Caption: cell-related genes were obtained from Bindea et al. (24) and Robert L (25). ( **Table S1**)  Click here for additional data file
Genes (23): APAF1, CTSC, CXCL6, ECSIT, EPSTI1, ERCC2, FOSL1, GPC1, GPX3, HK1, HRAS, HSPE1, KIF5C, KRT4, MAOA, MMP3, PF4, PPP1CA, S100A1, SNX2, TRIM26, UGT1A1, UGT1A4

Column: DataSheet_2.xlsx-Table_S2-Unnamed_46
Caption: cell-related genes were obtained from Bindea et al. (24) and Robert L (25). ( **Table S1**)  Click here for additional data file
Genes (23): ACLY, AOX1, ARFGEF1, C1S, CITED2, CXCL13, ETFBKMT, GFUS, GTF2H1, NFATC4, NR4A1, PARP12, PDGFA, PDGFRB, RALB, SLC25A23, SPTBN1, TNFRSF9, TRIB2, UGT1A3, UGT1A5, USP15, VIM

Column: DataSheet_2.xlsx-Table_S2-Unnamed_47
Caption: cell-related genes were obtained from Bindea et al. (24) and Robert L (25). ( **Table S1**)  Click here for additional data file
Genes (23): ALG1, ARF1, CAPG, CLTA, CR1, GTF2H2, INSL5, ISG20, JAG1, LOXL1, LTBR, LYN, MAPK14, NDRG1, NMI, RIGI, SDCCAG8, SLC7A11, TSPO, UGT1A6, UGT2A1, UGT2B10, WWTR1

Column: DataSheet_2.xlsx-Table_S2-Unnamed_48
Caption: cell-related genes were obtained from Bindea et al. (24) and Robert L (25). ( **Table S1**)  Click here for additional data file
Genes (23): ACVR2A, BCAR3, CCL4, CCND2, CLN5, DUSP6, FAS, FBLN5, GALK1, GFPT1, GP1BA, GTF2H3, IL15, MAPK12, MKNK1, PCP4, RALGDS, RNF31, SSR1, ST3GAL4, UGT1A7, UGT1A9, UGT2A3

Column: DataSheet_2.xlsx-Table_S2-Unnamed_49
Caption: cell-related genes were obtained from Bindea et al. (24) and Robert L (25). ( **Table S1**)  Click here for additional data file
Genes (23): CDK1, CFHR2, COL12A1, GCH1, GLA, GTF2H4, HLA-C, IL17RA, KMT2D, LDLR, M6PR, NFATC3, NLRC5, PENK, PRPS1, SERPINB2, SERPINB5, THBS1, UGT1A8, UGT2B17, UGT2B7, WSB1, XIAP

Column: DataSheet_2.xlsx-Table_S2-Unnamed_50
Caption: cell-related genes were obtained from Bindea et al. (24) and Robert L (25). ( **Table S1**)  Click here for additional data file
Genes (23): ABCG4, ALDH1A2, BDKRB1, CASP1, CCL2, CXCL10, DGKA, ELN, FNTA, GOT1, GPD2, GTF2H5, IRF4, MAPKAPK2, NMI, PTEN, PYGM, SGMS1, SQSTM1, TIMP1, UGT1A10, UGT1A9, UGT2B11

Column: DataSheet_2.xlsx-Table_S2-Unnamed_51
Caption: cell-related genes were obtained from Bindea et al. (24) and Robert L (25). ( **Table S1**)  Click here for additional data file
Genes (23): ARHGDIA, CDH11, CDK7, CFH, CST7, CTNNB1, CYFIP2, HDAC1, HRH1, IDO1, IL9R, KRAS, MDH1, MYH7, NR0B2, PDK1, RCAN1, STC1, TRIM14, UGT1A8, UGT2A1, UGT2B28, USO1

Column: DataSheet_2.xlsx-Table_S2-Unnamed_52
Caption: cell-related genes were obtained from Bindea et al. (24) and Robert L (25). ( **Table S1**)  Click here for additional data file
Genes (23): ALDH1A3, BRDT, CCNH, COMP, DUSP2, F3, FN1, GRK2, IRF1, KLF4, PSMB10, PSMC2, SLC35A3, SPHK2, STAM2, TDRD7, TSG101, UBE2D3, UGT1A5, UGT1A6, UGT2A2, WLS, ZNF292

Column: DataSheet_2.xlsx-Table_S2-Unnamed_53
Caption: cell-related genes were obtained from Bindea et al. (24) and Robert L (25). ( **Table S1**)  Click here for additional data file
Genes (21): AMMECR1, BST2, BTG1, CD36, CXCL11, DHX58, DNM1L, EHD1, FGF17, GALK1, HSPB1, IP6K2, LTBP2, PRDX1, PTGFR, SPOCK1, TLR7, TNFRSF12A, UGT1A4, UGT2A3, UGT2B15

Column: DataSheet_2.xlsx-Table_S2-Unnamed_54
Caption: cell-related genes were obtained from Bindea et al. (24) and Robert L (25). ( **Table S1**)  Click here for additional data file
Genes (23): ADA, ADD1, BMP1, CA2, DDIT3, EGFR, ERCC5, IER2, IKZF4, ITGB7, KCNN1, LMAN1, PARP9, PLIN2, PTGIR, RHOA, SATB1, SERP1, STAT2, UGT1A1, UGT1A7, UGT2B10, VEGFA

Column: DataSheet_2.xlsx-Table_S2-Unnamed_55
Caption: cell-related genes were obtained from Bindea et al. (24) and Robert L (25). ( **Table S1**)  Click here for additional data file
Genes (21): ANGPTL4, CD55, CSRP2, ERCC1, GBP4, GUCY1A1, HMOX1, IL32, PNPT1, PSMB9, PXN, REL, SAMHD1, SELENOP, TIMP2, TNFSF9, TRIB3, UGT1A3, UGT2B11, UGT2B4, YIPF6

Column: DataSheet_2.xlsx-Table_S2-Unnamed_56
Caption: cell-related genes were obtained from Bindea et al. (24) and Robert L (25). ( **Table S1**)  Click here for additional data file
Genes (22): APOBEC3G, ARFIP1, BTG2, CALCRL, CFLAR, CITED2, CSF2, ERCC4, HERC6, IFI44L, KLK8, LAMA3, LEPR, NFIL3, PLA2G4E, RGS16, TIAM1, TRIM25, UGT2A2, UGT2B10, UGT2B15, VLDLR

Column: DataSheet_2.xlsx-Table_S2-Unnamed_57
Caption: cell-related genes were obtained from Bindea et al. (24) and Robert L (25). ( **Table S1**)  Click here for additional data file
Genes (22): ANP32E, APOD, CBL, CDK2, CMPK2, COMT, CSF3, FCN1, HMGCS1, JMJD6, LIG1, PLOD2, PRKAB1, PROP1, PSME1, RIPK2, SPP1, SRC, TIMP1, TIMP3, UGT1A9, UGT2B17

Column: DataSheet_2.xlsx-Table_S2-Unnamed_58
Caption: cell-related genes were obtained from Bindea et al. (24) and Robert L (25). ( **Table S1**)  Click here for additional data file
Genes (21): CD9, ERCC8, EXT1, GOT1, GPR132, GZMK, HSD17B3, IL13, LEF1, LGALS7, NFKBIE, PIK3R3, QSOX1, SAMD9L, SFN, STOM, TOR1AIP2, TSPAN8, UGT2B28, UGT2B7, WARS1

Column: DataSheet_2.xlsx-Table_S2-Unnamed_59
Caption: cell-related genes were obtained from Bindea et al. (24) and Robert L (25). ( **Table S1**)  Click here for additional data file
Genes (21): BMPR1B, CASP1, CMKLR1, CXCL3, DST, EPSTI1, ERCC6, F3, IL4R, ME2, NR4A3, PDGFB, PPP3CB, PRKCB, RTP4, SLC29A2, SOCS1, TIMP3, TPI1, UGT1A10, UGT2B4

Column: DataSheet_2.xlsx-Table_S2-Unnamed_60
Caption: cell-related genes were obtained from Bindea et al. (24) and Robert L (25). ( **Table S1**)  Click here for additional data file
Genes (21): CLU, ELOVL6, GNA14, GPX1, NFKBIZ, NLRP3, PDK2, PDK3, PHLDA1, PLK2, PPP3CA, PTPN2, SCRN1, SPAG4, TGFB1, TMEM176B, UBA7, UGT1A8, UGT2B7, UVSSA, VCAM1

Column: DataSheet_2.xlsx-Table_S2-Unnamed_61
Caption: cell-related genes were obtained from Bindea et al. (24) and Robert L (25). ( **Table S1**)  Click here for additional data file
Genes (20): ADGRA2, ANKZF1, ASNS, BCL10, CASP1, CASP10, CCN1, DCC, EIF4E, IER5, IL15RA, IL4R, MAP3K8, P4HA2, PARP14, PIK3CA, PSME2, SEC31A, UGT1A5, XAB2

Column: DataSheet_2.xlsx-Table_S2-Unnamed_62
Caption: cell-related genes were obtained from Bindea et al. (24) and Robert L (25). ( **Table S1**)  Click here for additional data file
Genes (20): ADORA2B, B2M, CLTC, EDIL3, GAPDHS, IGF2R, ITGA4, LAPTM5, LRP1, MMS19, MXD1, PIK3CB, PSMD14, RCHY1, SNCB, TNFAIP2, TNFSF9, UGP2, UGT2B15, VAMP7

Column: DataSheet_2.xlsx-Table_S2-Unnamed_63
Caption: cell-related genes were obtained from Bindea et al. (24) and Robert L (25). ( **Table S1**)  Click here for additional data file
Genes (20): ALDOB, CALD1, CD37, CD38, CDC25B, COL2A1, CSF2, CTSD, ENO2, GCH1, GEM, IFITM2, PCNA, PIK3CD, PSMA4, RAD51, SCAMP3, TRIM5, TSC2, UGT1A7

Column: DataSheet_2.xlsx-Table_S2-Unnamed_64
Caption: cell-related genes were obtained from Bindea et al. (24) and Robert L (25). ( **Table S1**)  Click here for additional data file
Genes (20): AIFM3, AP2B1, C1S, CAB39L, FAH, FGF22, GADD45A, GOT2, JUN, MAGEE1, OLR1, PLA2G2C, PLSCR1, PPA1, RAD51B, RPS27L, S100A9, STC2, UGT2B17, UGT2B4

Column: DataSheet_2.xlsx-Table_S2-Unnamed_65
Caption: cell-related genes were obtained from Bindea et al. (24) and Robert L (25). ( **Table S1**)  Click here for additional data file
Genes (19): CD38, CIDEA, CTSZ, CXCL10, ERRFI1, EXT2, FBLN1, HPRT1, LAP3, NPY4R, PLCG1, PPP1CA, PTGER2, RAB22A, RAD51D, RB1, SOCS1, UGT2A2, WAS

Column: DataSheet_2.xlsx-Table_S2-Unnamed_66
Caption: cell-related genes were obtained from Bindea et al. (24) and Robert L (25). ( **Table S1**)  Click here for additional data file
Genes (20): ACVRL1, AP3B1, AURKA, BRPF3, CASP1, CSF3R, CYP1A2, DLK2, DMC1, DUSP3, ENO3, ITGAE, LAMP3, PLK2, PPP1R15A, PPP3R1, SGCB, SHC2, SLC25A13, ZNF639

Column: DataSheet_2.xlsx-Table_S2-Unnamed_67
Caption: cell-related genes were obtained from Bindea et al. (24) and Robert L (25). ( **Table S1**)  Click here for additional data file
Genes (20): BHLHE40, CYP2E1, ECM1, GBP4, HGF, HMGCR, HMMR, HSP90B1, ICAM1, IL1B, MUC1, MYC, PIM1, PLA2G2D, PLAT, PNRC1, POLH, TPD52, WNT16, XRCC2

Column: DataSheet_2.xlsx-Table_S2-Unnamed_68
Caption: cell-related genes were obtained from Bindea et al. (24) and Robert L (25). ( **Table S1**)  Click here for additional data file
Genes (20): ATP6V1H, CDA, CLU, CYP2C8, EGR2, GAPDH, GYPC, HMOX1, IL4, LAMA2, MAPKAPK2, NCOA7, PDK3, PLCG2, RAB40C, RELA, SLC6A14, TNFRSF21, WARS1, XRCC3

Column: DataSheet_2.xlsx-Table_S2-Unnamed_69
Caption: cell-related genes were obtained from Bindea et al. (24) and Robert L (25). ( **Table S1**)  Click here for additional data file
Genes (20): ATF3, CXCR4, CYP2A6, DHFR, ERCC5, FSTL3, GBF1, ITGB1BP2, LY96, MT3, PGF, PIK3R5, PLA2G12A, PSME1, RAD52, SOCS3, STAT2, TMEM140, TNFAIP6, TNFRSF21

Column: DataSheet_2.xlsx-Table_S2-Unnamed_70
Caption: cell-related genes were obtained from Bindea et al. (24) and Robert L (25). ( **Table S1**)  Click here for additional data file
Genes (19): CASP7, CD74, CDH13, DHCR7, FLT4, GAPDHS, GPC4, GRB2, IL7R, ISG20, KRT18, LGALS3, NFATC2, NT5E, RAD54L, SLA, SLC12A3, SLC2A6, TPM2

Column: DataSheet_2.xlsx-Table_S2-Unnamed_71
Caption: cell-related genes were obtained from Bindea et al. (24) and Robert L (25). ( **Table S1**)  Click here for additional data file
Genes (19): CAV2, CHST2, DDIT3, ECD, EGFR, FLT3LG, GMPR, IL18, IMMT, INHBA, IRF1, IRF2, LUM, NFATC1, PRSS36, PTGER4, RAD54B, SPON1, YBX2

Column: DataSheet_2.xlsx-Table_S2-Unnamed_72
Caption: cell-related genes were obtained from Bindea et al. (24) and Robert L (25). ( **Table S1**)  Click here for additional data file
Genes (19): ATP1A1, BMP2, BRCA1, CCND2, CKM, DAB2, DNTT, DUSP5, GABBR1, GNE, LMNA, PFN1, PIK3CG, PLA2G12A, PSMA3, TGFB1, TMEM45A, TRIM14, UCHL5

Column: DataSheet_2.xlsx-Table_S2-Unnamed_73
Caption: cell-related genes were obtained from Bindea et al. (24) and Robert L (25). ( **Table S1**)  Click here for additional data file
Genes (18): B4GALT2, BCAN, BNIP3, CD82, CPB1, CSF2, EMP3, FCGR1A, FUCA1, GADD45B, GZMB, MAPK10, PIK3R1, PLEK2, PROCR, SERPINB2, TRAF1, YKT6

Column: DataSheet_2.xlsx-Table_S2-Unnamed_74
Caption: cell-related genes were obtained from Bindea et al. (24) and Robert L (25). ( **Table S1**)  Click here for additional data file
Genes (19): ATF3, BASP1, CALR, CDC42, CDK2, FUT8, H2AC25, IGF2, IL2RA, IL7, INSIG1, LCLAT1, MAGIX, MARCHF1, NFIL3, RAD50, RNF4, TNFSF9, ZW10

Column: DataSheet_2.xlsx-Table_S2-Unnamed_75
Caption: cell-related genes were obtained from Bindea et al. (24) and Robert L (25). ( **Table S1**)  Click here for additional data file
Genes (19): ARHGDIG, CAV1, GALC, IFI30, IFNB1, IL3RA, ITGA5, MIOX, MRE11, NMUR1, NR1H4, PIK3R2, PTPN11, SERPINE1, SOCS3, SQLE, THEM4, TP63, ZEB1

Column: DataSheet_2.xlsx-Table_S2-Unnamed_76
Caption: cell-related genes were obtained from Bindea et al. (24) and Robert L (25). ( **Table S1**)  Click here for additional data file
Genes (19): ADAM10, AMPD3, CALML5, CASP5, CHP1, CYFIP1, HSPA4L, IGFBP5, IL12RB1, IL2RB, IRF2, JAK2, MGP, NBN, RETSAT, RIT1, SNAP25, TRIB1, VCAN

Column: DataSheet_2.xlsx-Table_S2-Unnamed_77
Caption: cell-related genes were obtained from Bindea et al. (24) and Robert L (25). ( **Table S1**)  Click here for additional data file
Genes (17): ACE, BCL2, CCR1, CSF1, EPHX1, GPC3, HLA-DMA, IFI30, IRF1, KRT1, MKNK2, RAB5A, RBBP8, SMAD7, TIPARP, TLR1, VEGFA

Column: DataSheet_2.xlsx-Table_S2-Unnamed_78
Caption: cell-related genes were obtained from Bindea et al. (24) and Robert L (25). ( **Table S1**)  Click here for additional data file
Genes (18): ABHD4, B3GALT6, CNTFR, CPQ, CXCL1, CYP51A1, FGL2, GOLGA4, IL15, LPAR1, MTHFR, MUS81, NDST1, PARP12, PPP2R1B, PRRX1, RELA, SOD1

Column: DataSheet_2.xlsx-Table_S2-Unnamed_79
Caption: cell-related genes were obtained from Bindea et al. (24) and Robert L (25). ( **Table S1**)  Click here for additional data file
Genes (18): ABCB11, BIRC2, C3AR1, CAB39L, CDK5R1, CNP, EME1, FGL2, H2AJ, HSPA5, IRAK2, IRS2, PLA2G2A, PRNP, PTK2, SEC24D, TNFAIP6, WNT5A

Column: DataSheet_2.xlsx-Table_S2-Unnamed_80
Caption: cell-related genes were obtained from Bindea et al. (24) and Robert L (25). ( **Table S1**)  Click here for additional data file
Genes (18): AP1G1, ARPC3, ATOX1, CXCL6, CXCL9, EEF1AKMT1, EME2, ENO1, ENO2, ME1, MYOT, RIPK2, SAP30, SDC1, TENT5A, TRAF1, TRAF4, TRIM26

Column: DataSheet_2.xlsx-Table_S2-Unnamed_81
Caption: cell-related genes were obtained from Bindea et al. (24) and Robert L (25). ( **Table S1**)  Click here for additional data file
Genes (18): ADORA2B, CD44, CELSR2, CTSF, GAA, GEN1, HMOX1, IDI1, IL4R, LITAF, MAPK1, MMP14, PIK3CA, PITX2, PLOD2, PUS1, TLR8, VCAM1

Column: DataSheet_2.xlsx-Table_S2-Unnamed_82
Caption: cell-related genes were obtained from Bindea et al. (24) and Robert L (25). ( **Table S1**)  Click here for additional data file
Genes (18): CD274, CMTR1, CYB5B, FANCA, GOSR2, ID2, IER3, IER5, IL7, ITGAV, KLK7, NCK1, P2RX7, PCOLCE, SDC4, TMPRSS6, TNFAIP6, UGP2

Column: DataSheet_2.xlsx-Table_S2-Unnamed_83
Caption: cell-related genes were obtained from Bindea et al. (24) and Robert L (25). ( **Table S1**)  Click here for additional data file
Genes (18): BCL2L10, CD44, CD47, CIITA, CPM, CXCL11, FANCB, GREM1, IL2RG, MIF, NCS1, RPS6KA3, SHMT2, SLC11A2, STBD1, TAX1BP3, THNSL2, TMEM100

Column: DataSheet_2.xlsx-Table_S2-Unnamed_84
Caption: cell-related genes were obtained from Bindea et al. (24) and Robert L (25). ( **Table S1**)  Click here for additional data file
Genes (18): CCL7, CD2, CHRNG, DCPS, FANCC, IER3, INHBA, ITGB1, LPAR6, NAMPT, NANP, PFN1, PLAUR, RCE1, SELL, STAM, TSC22D1, TXNRD1

Column: DataSheet_2.xlsx-Table_S2-Unnamed_85
Caption: cell-related genes were obtained from Bindea et al. (24) and Robert L (25). ( **Table S1**)  Click here for additional data file
Genes (18): ABCA1, AMACR, BRCA2, CALM1, COL5A3, FASLG, G6PD, GADD45G, GCH1, LTB, MOV10, NR4A2, P2RY2, PKLR, PLAU, RGS16, SELP, ZNF292

Column: DataSheet_2.xlsx-Table_S2-Unnamed_86
Caption: cell-related genes were obtained from Bindea et al. (24) and Robert L (25). ( **Table S1**)  Click here for additional data file
Genes (18): ABCA1, CASP8, CBX8, CD40LG, DOCK9, FANCD2, GPR18, HRAS, HYCC2, IGFBP1, IL17RB, MMP2, MYC, NHERF1, NOD1, RHOB, SNAP23, STC2

Column: DataSheet_2.xlsx-Table_S2-Unnamed_87
Caption: cell-related genes were obtained from Bindea et al. (24) and Robert L (25). ( **Table S1**)  Click here for additional data file
Genes (17): CD36, DAPP1, FANCE, FFAR2, FPR1, HTRA1, KRT13, KYNU, PLAUR, PTH1R, RAB1A, SCN1B, SOD1, TNFRSF9, TPST1, TXNIP, VDAC2

Column: DataSheet_2.xlsx-Table_S2-Unnamed_88
Caption: cell-related genes were obtained from Bindea et al. (24) and Robert L (25). ( **Table S1**)  Click here for additional data file
Genes (17): CAVIN3, EBP, FANCF, FGF2, GLA, GP2, HELZ2, ODC1, PGM2, PROK2, PTBP2, RASGRP1, SGK1, SLC25A28, TAP1, UBE2D3, ZFP36L1

Column: DataSheet_2.xlsx-Table_S2-Unnamed_89
Caption: cell-related genes were obtained from Bindea et al. (24) and Robert L (25). ( **Table S1**)  Click here for additional data file
Genes (17): ATP6V1B1, CAB39, CCN5, CD207, FANCG, GNAI3, GYS1, IGF1R, NAP1L2, PLAT, PNO1, PSME2, SDC1, SELL, SNTB1, TNIP1, USP14

Column: DataSheet_2.xlsx-Table_S2-Unnamed_90
Caption: cell-related genes were obtained from Bindea et al. (24) and Robert L (25). ( **Table S1**)  Click here for additional data file
Genes (17): AKAP12, AP2M1, CCR8, FANCI, GADD45A, IFNGR1, LARGE1, LCP2, NAMPT, PIK3R3, PTCH1, SERPING1, STX12, TACR1, TKTL1, TRAFD1, WRAP73

Column: DataSheet_2.xlsx-Table_S2-Unnamed_91
Caption: cell-related genes were obtained from Bindea et al. (24) and Robert L (25). ( **Table S1**)  Click here for additional data file
Genes (17): ACTR3, APP, BATF2, BRIP1, CCL5, CD63, ENO3, FOSL2, GP1BA, MAP3K7, MEST, NOCT, PLAT, RAP2B, SLC7A1, TGFA, ZBTB16

Column: DataSheet_2.xlsx-Table_S2-Unnamed_92
Caption: cell-related genes were obtained from Bindea et al. (24) and Robert L (25). ( **Table S1**)  Click here for additional data file
Genes (17): BRCA1, CD81, CDKN1A, CHST2, COQ8A, FANCL, KIF2A, LDLR, LRRC15, PNRC1, PRKAG1, PRKN, RIPK2, RNF31, S100A4, SCG3, TOM1L1

Column: DataSheet_2.xlsx-Table_S2-Unnamed_93
Caption: cell-related genes were obtained from Bindea et al. (24) and Robert L (25). ( **Table S1**)  Click here for additional data file
Genes (17): ANO1, CCRL2, CPA2, CSNK2B, CYBB, FANCM, GNB4, ID2, MAFF, PHKA2, PLXNB2, ROCK1, RRAGD, SLC2A3, SOD2, SSPN, TNFRSF11B

Column: DataSheet_2.xlsx-Table_S2-Unnamed_94
Caption: cell-related genes were obtained from Bindea et al. (24) and Robert L (25). ( **Table S1**)  Click here for additional data file
Genes (17): ARFGAP3, CD59, CD69, EMP1, HEXIM1, IL36R, LCK, MEFV, NUB1, PALB2, PRKAA2, PSEN1, STMN1, TIMP1, TRIM25, UBE2D3, ZFP36

Column: DataSheet_2.xlsx-Table_S2-Unnamed_95
Caption: cell-related genes were obtained from Bindea et al. (24) and Robert L (25). ( **Table S1**)  Click here for additional data file
Genes (17): ACTA2, ATF1, CCNA1, CDKN1C, CXCL10, DCN, EGFR, ELOVL5, GALE, HBEGF, IL7R, LAP3, OGFR, OLR1, PROCR, RAB9A, RAD51C

Column: DataSheet_2.xlsx-Table_S2-Unnamed_96
Caption: cell-related genes were obtained from Bindea et al. (24) and Robert L (25). ( **Table S1**)  Click here for additional data file
Genes (17): ATG10, CACYBP, CAPN3, CTSC, EDN2, EFEMP2, EFNA1, MET, MVB12A, PREP, PSEN2, PSMA3, SCARF1, SLC2A1, SLC38A3, SPHK1, XRCC6

Column: DataSheet_2.xlsx-Table_S2-Unnamed_97
Caption: cell-related genes were obtained from Bindea et al. (24) and Robert L (25). ( **Table S1**)  Click here for additional data file
Genes (16): EBI3, EDEM1, ELF1, IDS, IL1R2, KLK8, LCT, MATN2, MSRB1, NOL8, PHLDA2, PIN1, RNF213, SOD2, XRCC5, YRDC

Column: DataSheet_2.xlsx-Table_S2-Unnamed_98
Caption: cell-related genes were obtained from Bindea et al. (24) and Robert L (25). ( **Table S1**)  Click here for additional data file
Genes (15): ATP6V1D, BMF, CDKN1A, CYP39A1, DEF6, HDAC9, IRS2, LTA4H, NFKBIA, PCOLCE2, PELI1, PFKFB3, PRKDC, SYT11, TNFRSF1A

Column: DataSheet_2.xlsx-Table_S2-Unnamed_99
Caption: cell-related genes were obtained from Bindea et al. (24) and Robert L (25). ( **Table S1**)  Click here for additional data file
Genes (15): CCL5, CFB, EREG, KCNQ2, LCK, LIG4, PEG3, POLR3K, RORA, SERPINE2, SP1, SRI, TES, TTC39B, ZFPM2

Column: DataSheet_2.xlsx-Table_S2-Unnamed_100
Caption: cell-related genes were obtained from Bindea et al. (24) and Robert L (25). ( **Table S1**)  Click here for additional data file
Genes (15): ANXA4, B4GALT1, CD86, DUSP1, GPC1, JAG2, KRT18, LYN, RPS6KA3, SEMA3B, SLC30A3, SLC7A2, TM7SF2, XRCC4, YRDC

Column: DataSheet_2.xlsx-Table_S2-Unnamed_101
Caption: cell-related genes were obtained from Bindea et al. (24) and Robert L (25). ( **Table S1**)  Click here for additional data file
Genes (15): ABI3BP, ACTN2, BATF, CCL17, CCP110, CHST2, DCLRE1C, EFNA3, IFNGR2, MIF, NGF, PSMA3, TGFB2, TNNT2, TXNIP
